Source: Rummagene, which extracts columns of genes from supplementary tables. Genes are given as human symbols even where the study used another organism, and not in the table's order.

Genes (16): ABCA2 ABCA3 ABCB1 ABCB11 ABCB4 ABCB5 ABCC1 ABCC10 ABCC11 ABCC12 ABCC2 ABCC3 ABCC4 ABCC5 ABCC6 ABCG2
Column: cddis201161a.nxml--Unnamed_0
Caption: EMT-inducing transcription factors like Snail, Slug, Twist (E-boxes), FOXC2 (forkhead domains), E12, and E47 (**Table 1**)  ABC transporter promoters possess binding sites for EMT transcription factorsABC genesABCA2ABCA3ABCB1ABCB4ABCB5ABCB11ABCC1ABCC2ABCC3ABCC4ABCC5ABCC6ABCC10ABCC11ABCC12ABCG2

Paper: PMC3199722
